Paper: PMC7200748
Gene lists read by software from the paper's tables and supplementary files (Rummagene). Names were converted to human gene symbols, whatever the organism studied; row order is not kept.

Column: 41598_2020_64515_MOESM1_ESM.docx-6-Target
Caption: and 105 genes were downregulated in response to cartilage fragments (Fig. 1A,B and Table **S1**)  Supplementary Information
Genes (8): MARCO ITGA5 TLR2 MMP14 GAPDH PTGES ICAM1 IRAK3
